Gene lists read by software from the paper's tables and supplementary files (Rummagene). Names were converted to human gene symbols, whatever the organism studied; row order is not kept.

Genes (10): MCF2L, PDLIM3, NOTCH1, RGS10, SORBS1, ADAMTSL5, SFT2D2, LRP5, WWTR1, ARHGEF1
Column: Table1.DOCX-6-RefGene_Name
Caption: Click here for additional data file

Genes (10): CDKN2A, APBA2, BCL11A, RNF8, RPIA, CDCA7, L3MBTL4, PIMREG, RASAL1, SRSF12
Column: fgene-14-1093326.nxml--Genes
Caption: **Table 2**  Top ten most significant mRNAs/genes that are detected using 3Mint on BRCA molecular subtype datasetBCL11ASRSF12L3MBTL4RASAL1RNF8APBA2CDCA7RPIACDKN2APIMREG

Paper: PMC10050723
